Gene lists read by software from the paper's tables and supplementary files (Rummagene). Names were converted to human gene symbols, whatever the organism studied; row order is not kept.

Genes (9): ACLY, ACSL4, CD36, CPT1A, FASN, LIPE, MGLL, PNPLA2, SCD
Column: fonc-13-1111778.nxml--Target
Caption: and focused on their mechanisms of action and future perspectives ( Figure 1 and **Table 1**)  Role of fatty acid metabolism and related lipid metabolism pathways in cervical cancer (CC)FASNACLYACCSCD1CD36FABPACSL4CPT1AATGLHSLMAGLSREBPLPACHOL

Paper: PMC10088509
